Paper: PMC11368688 (part 2 of 34)
Source: Rummagene, which extracts columns of genes from supplementary tables. Genes are given as human symbols even where the study used another organism, and not in the table's order.

Column: mmc3.xlsx-RPE-Unnamed_16
Genes (2365): AAMDC AARS1 AARS2 AASDHPPT AASS ABCA2 ABCA7 ABCB6 ABCB7 ABCB8 ABCB9 ABCC1 ABCD1 ABCD3 ABCE1 ABHD10 ABHD11 ABHD12 ABHD14B ABHD16A ABHD6 ABI2 ABLIM1 ABR ACAA1 ACAD10 ACAD11 ACAD8 ACAD9 ACADM ACADS ACADSB ACAT2 ACBD3 ACBD5 ACO1 ACO2 ACOT7 ACOT9 ACOX1 ACP1 ACP5 ACSF2 ACSF3 ACSL4 ACSS1 ACSS3 ACTA2 ACTG1 ACTL6A ACTN1 ACTN4 ACTR1A ACTR3 ACYP1 ACYP2 ADAM10 ADAM9 ADAMTS16 ADAMTSL4 ADAR ADD1 ADD3 ADH5 ADIPOR1 ADK ADNP ADO ADPGK ADPRS ADSL ADSS1 ADSS2 AEBP1 AFDN AFG3L2 AGA AGAP3 AGK AGL AGO1 AGPAT1 AGPAT2 AGPAT3 AGPAT4 AGPAT5 AGPS AGRN AGTRAP AHCY AHCYL2 AHNAK AHNAK2 AHSA1 AIFM2 AIP AK1 AK4 AK5 AKAP12 AKAP8 AKAP8L AKR1A1 AKR1B1 AKR7A2 ALAD ALCAM ALDH16A1 ALDH1A1 ALDH1A3 ALDH1L1 ALDH1L2 ALDH2 ALDH3A2 ALDH5A1 ALDH6A1 ALDOA ALDOC ALG12 ALG2 ALKBH5 ALYREF AMDHD2 AMFR ANGPTL4 ANK2 ANK3 ANKFY1 ANP32A ANP32E ANXA1 ANXA11 ANXA2 ANXA3 ANXA4 ANXA6 ANXA7 AP1B1 AP1G1 AP1M1 AP1S2 AP2A1 AP2A2 AP2B1 AP2M1 APEH APEX1 APH1A API5 APLP2 APMAP APOOL APP APPL1 APRT AQR ARF4 ARF5 ARFGAP1 ARFGAP2 ARFGEF2 ARFIP1 ARGLU1 ARHGAP1 ARHGDIA ARID1A ARID1B ARL2 ARL3 ARL6IP1 ARL6IP4 ARL8A ARMCX1 ARPIN-AP3S2 ARPP19 ARSA ARSD ASH2L ASMTL ASPH ASPSCR1 ASRGL1 ASS1 ATAD1 ATAD3A ATAD3B ATIC ATOX1 ATP11A ATP13A1 ATP1A3 ATP1B1 ATP1B2 ATP2B1 ATP2B2 ATP2B3 ATP2C1 ATP5MG ATP5MJ ATP5MK ATP5PB ATP5PD ATP5PF ATP5PO ATP6AP1 ATP6AP2 ATP6V0A1 ATP6V0C ATP6V1A ATP6V1B2 ATP6V1C2 ATP6V1D ATP6V1G1 ATP6V1H ATP8A1 ATPAF1 ATXN10 AZGP1 B3GALT6 B3GAT3 B4GALT7 B4GAT1 BAG2 BAIAP2 BANF1 BASP1 BAX BCAM BCAS2 BCAT1 BCKDK BDH1 BDH2 BEST1 BGN BIN1 BIN3 BLMH BLVRA BLVRB BMP7 BNC2 BNIP1 BORCS5 BPNT1 BRD3 BRD4 BSCL2 BSG BST2 BTC BTF3L4 BUB3 BZW1 C1QTNF5 C1orf35 C2CD5 C3 C4A C4B CA14 CA5B CAB39 CACNA2D1 CACYBP CAD CADM4 CALD1 CALML4 CAMK2A CAMK2B CAMK2D CAMSAP3 CAND1 CANX CAP1 CAP2 CAPG CAPN1 CAPN2 CAPN5 CAPNS1 CAPRIN1 CAPZA1 CARHSP1 CARS1 CASK CASP14 CAST CAV1 CAVIN1 CBR1 CBR4 CBX3 CBX5 CBX8 CCAR1 CCAR2 CCDC47 CCN1 CCN2 CCNK CCS CCT2 CCT3 CCT5 CCT6A CCT7 CCT8 CD151 CD40 CD46 CD47 CD55 CD63 CD82 CD9 CDC37 CDC42EP4 CDC50A CDC5L CDC73 CDH3 CDIPT CDK11B CDK18 CDK5RAP3 CDKAL1 CDKN1B CDKN2AIP CDS2 CEBPB CELF1 CELF2 CELSR2 CEMIP2 CEND1 CENPV CERS1 CERS2 CERS6 CERT1 CFL1 CFL2 CGNL1 CHADL CHCHD2 CHCHD3 CHCHD6 CHD4 CHERP CHMP1A CHMP1B CHST14 CIAPIN1 CISD1 CISD2 CKAP4 CKAP5 CKB CLCC1 CLCN2 CLCN3 CLCN7 CLDN3 CLIC1 CLIC4 CLINT1 CLN5 CLPP CLPTM1 CLPX CLTA CLTB CLTC CLU CLYBL CMAS CMBL CMPK1 CMTM4 CNDP2 CNN1 CNN2 CNN3 CNNM2 CNNM3 CNOT1 CNP CNPY3 CNTN1 CNTNAP1 COA4 COA7 COG1 COG3 COG4 COG5 COG6 COG7 COL11A1 COL11A2 COL12A1 COL14A1 COL18A1 COL1A2 COL4A1 COL4A2 COL5A1 COL8A1 COL8A2 COLEC12 COLGALT1 COPG2 COQ5 COQ7 COQ8A COQ9 CORO1B CORO2A CORO2B COTL1 COX15 COX4I1 COX5B COX7A2 COXFA4L2 CPD CPM CPNE1 CPNE3 CPPED1 CPSF1 CPSF2 CPSF6 CPSF7 CPT1A CPT2 CPXM2 CPZ CRACD CRAT CRB2 CREB1 CRELD1 CRIP2 CRISPLD1 CRK CRKL CRMP1 CRNKL1 CROCC CROT CRYAB CRYBG1 CRYL1 CSE1L CSK CSNK1A1 CSNK1G2 CSPG4 CSRP1 CSRP2 CST3 CSTA CSTB CSTF1 CSTF2 CSTF3 CTBP1 CTBP2 CTBS CTNNAL1 CTNNB1 CTNNBL1 CTNND2 CTR9 CTSB CTSC CTSH CTSL CTSV CTSZ CUL1 CUL3 CUX1 CWC15 CXADR CYB5R1 CYB5R2 CYBRD1 CYC1 CYP1B1 CYP27A1 CYP2U1 CYP51A1 CYRIB CZIB DAAM1 DAAM2 DAB2IP DAD1 DAG1 DAGLB DARS1 DAZAP1 DBN1 DBNL DBT DCAF1 DCAKD DCD DCLK1 DCLK2 DCN DCPS DCTD DCTN1 DCTN2 DCTN6 DDAH1 DDAH2 DDB1 DDR2 DDT DDX17 DDX18 DDX23 DDX39B DDX3X DDX41 DDX42 DDX46 DDX47 DDX5 DDX6 DECR2 DEK DERL1 DES DGAT1 DGKA DGLUCY DHCR24 DHCR7 DHRS13 DHRS3 DHRS7 DHTKD1 DHX15 DHX16 DHX30 DHX9 DIABLO DIPK2A DKC1 DLAT DLD DLG1 DLG3 DLST DMAP1 DMD DNAJA3 DNAJC11 DNAJC19 DNAJC3 DNASE1L1 DNM1L DNM2 DOCK7 DPM1 DPP3 DPP7 DPY19L1 DPYSL2 DPYSL3 DRG2 DSC1 DSC2 DSG2 DSP DSTN DTNA DUSP3 DUT DVL3 DYNC1LI2 DYNLL1 DYNLRB1 ECHDC1 ECHDC3 ECHS1 ECI1 ECI2 ECSIT EDC4 EDIL3 EEA1 EEF1G EEF2 EEFSEC EFEMP1 EFEMP2 EFHD2 EFR3A EFR3B EFTUD2 EGFR EHD1 EI24 EIF1AY EIF2B1 EIF2S1 EIF3B EIF3E EIF3G EIF3I EIF4A1 EIF4A2 EIF4A3 EIF4G2 EIF4H EIF5 EIF5A EIF6 ELAVL1 ELMO2 ELN ELOB EMC1 EMC3 EMG1 EMILIN1 EML2 EMP3 ENO1 ENO2 ENO3 ENTPD8 EOGT EPB41 EPB41L1 EPB41L2 EPB41L3 EPHB2 EPHB3 EPHB4 EPHX2 EPN1 EPPK1 EPS15 EPS8L2 ERBIN ERG28 ERGIC1 ERGIC2 ERGIC3 ERH ERICH5 ERLEC1 ERLIN1 ERLIN2 ERMN ERMP1 ERO1A ESD ETF1 ETFB EWSR1 EXOSC10 EXOSC2 EXOSC4 EXOSC5 EXOSC6 EXOSC8 EXOSC9 F11R FABP5 FADS3 FAF2 FAH FAM169A FAM171A2 FAM234A FAM3C FAM8A1 FARP1 FARSA FARSB FASN FASTKD4 FASTKD5 FBLN2 FBLN5 FBN1 FBN2 FBN3 FBP2 FBXL20 FBXO2 FDFT1 FDPS FDXR FECH FERMT2 FGF2 FHL1 FHL2 FIP1L1 FITM2 FKBP10 FKBP15 FKBP1A FKBP2 FKBP3 FKBP4 FKBP7 FKBP8 FKBP9 FLG FLNA FLNB FLOT1 FLRT3 FMNL2 FN1 FN3KRP FNBP4 FNDC3A FOLR1 FOXK1 FRZB FSCN1 FTL FTO FUBP1 FUBP3 FUCA1 FUCA2 FUS FXR1 FXR2 G3BP2 G6PD GALE GALK1 GALM GALNT1 GALNT2 GALNT7 GANAB GAP43 GAPDH GARS1 GART GATAD2A GATAD2B GATB GATM GBA2 GBE1 GBF1 GBP1 GCA GCDH GCN1 GDA GDI1 GDI2 GDPD1 GDPD5 GFAP GFM1 GFM2 GFPT1 GFRA2 GFUS GGCT GGCX GHITM GJA1 GLDC GLG1 GLO1 GLOD4 GLRX3 GLS GLS2 GLUD1 GLUL GLYR1 GMFB GMPPA GMPPB GMPR2 GNA11 GNA14 GNAI1 GNAO1 GNAQ GNAS GNAZ GNB2 GNB3 GNL1 GNL3 GNPAT GNPDA1 GNPDA2 GNS GOLGA2 GOLGA4 GOLGA7 GORASP2 GOSR1 GOT1 GPAA1 GPC1 GPD1L GPD2 GPI GPM6A GPR107 GPR137B GPR180 GPRC5B GPS1 GPX1 GPX4 GRAMD1A GRHPR GRPEL1 GRWD1 GSK3A GSN GSPT1 GSR GSS GSTM2 GSTM3 GSTO1 GSTP1 GSTT1 GSTZ1 GTF2I GTF3C1 GTF3C2 GTF3C3 GTF3C4 GTF3C5 GUK1 GULP1 GXYLT1 GYG1 GYS1 H1-0 H1-10 H1-5 H3-7 H6PD HAAO HACD3 HACL2 HAGH HARS2 HCCS HCFC1 HDAC1 HDAC2 HDDC2 HDGF HDGFL3 HDHD5 HEBP1 HEBP2 HEPH HHATL HINT1 HINT3 HIP1 HK1 HK2 HLA-A HLA-B HLA-C HMGA1 HMGB2 HMGCL HMGCS2 HMGN5 HMOX1 HNRNPA0 HNRNPA1 HNRNPA2B1 HNRNPA3 HNRNPAB HNRNPC HNRNPD HNRNPDL HNRNPF HNRNPH1 HNRNPH3 HNRNPK HNRNPL HNRNPLL HNRNPM HNRNPR HNRNPU HNRNPUL1 HNRNPUL2 HOMER3 HPCAL1 HPRT1 HSD17B11 HSD17B12 HSD17B14 HSD17B2 HSD17B4 HSD17B7 HSDL1 HSP90AA1 HSP90AB1 HSPA13 HSPA2 HSPA4 HSPA9 HSPB1 HSPB8 HSPBP1 HSPG2 HTATSF1 HTRA1 HVCN1 HYCC1 HYDIN HYOU1 IAH1 IARS2 IBA57 IDH1 IDH3A IDH3B IDH3G IDUA IFI30 IFITM3 IFT27 IGF1R IGF2BP2 IGF2BP3 IGF2R IGFBP5 IGFBP7 IGSF8 IK IKBIP IL33 ILF2 ILF3 ILK IMMT IMPA1 IMPDH2 INF2 INPP5A INPP5K INSR IPO5 IPO7 IPO9 IQGAP1 IQGAP2 IQSEC1 IRF2BPL ISCA2 ISOC1 IST1 ISYNA1 ITGA3 ITGA6 ITGA7 ITGB4 ITIH5 ITM2C ITPR1 ITPRID2 ITPRIP IVD IWS1 JAGN1 JAM2 JAM3 JPT2 JUP KCNQ4 KDM1A KDM3B KDSR KGD4 KHDRBS1 KHSRP KIAA0319L KIAA1217 KIF21A KIF2A KIRREL1 KLHL3 KPNB1 KPRP KRAS KREMEN1 KRR1 KRT1 KRT14 KRT16 KRT17 KRT18 KRT19 KRT5 KRT6A KRT6B KRT7 KRT77 KRT8 KRT80 KRT9 KTN1 L2HGDH LAMA2 LAMA3 LAMA5 LAMB1 LAMB2 LAMC1 LAMTOR3 LANCL1 LARS2 LASP1 LAYN LBR LCMT1 LCN1 LDAH LDHA LDHB LEPROTL1 LETMD1 LGALS3 LGALS3BP LGALS9 LGMN LHPP LIG3 LIMCH1 LIMD1 LIMS1 LIN7A LIN7C LIPG LLGL1 LMAN1 LMBRD1 LMNB1 LMNB2 LMOD1 LMTK2 LNPEP LNPK LONP1 LONP2 LOXL1 LPCAT1 LPCAT2 LPCAT3 LPP LRP8 LRPAP1 LRPPRC LRRN1 LSAMP LSG1 LSM14A LSM4 LSS LTA4H LTBP1 LTBP2 LTBP3 LUC7L3 LXN LYN LYPLA2 LYPLAL1 LYRM4 LYRM7 LZTFL1 M6PR MAB21L1 MACF1 MACROD1 MACROH2A1 MACROH2A2 MAD1L1 MAD2L1 MAGED2 MAGI2 MAGT1 MAIP1 MAN1C1 MAN2A1 MAN2B1 MAN2B2 MANBA MAOA MAOB MAP1B MAP2K2 MAP2K4 MAP4 MAPK1 MAPK3 MAPRE1 MAPRE3 MARCHF5 MARCKS MARK2 MAT2A MAT2B MATN2 MATR3 MAVS MBD3 MBLAC2 MBOAT2 MBOAT7 MBP MCCC1 MCCC2 MCU MDH1 MDK ME1 ME3 MECR MED25 MEGF9 MERTK MESD MET MFAP1 MFAP2 MFAP3L MFGE8 MFN1 MFN2 MFRP MGLL MGP MGST1 MIA2 MIA3 MIF MIOS MIX23 MLYCD MMP14 MMP15 MMUT MOCS1 MOG MOGS MORF4L1 MOSPD2 MPC1 MPC2 MPDU1 MPDZ MPI MPP2 MPST MPZL2 MRAS MRPL40 MRPS11 MRPS14 MRPS16 MRPS2 MRPS23 MRPS26 MRPS30 MRPS9 MRTO4 MSI1 MSI2 MSMO1 MSN MT-CO1 MT-ND1 MT-ND4 MT-ND5 MTA1 MTA2 MTAP MTARC2 MTCH1 MTDH MTFP1 MTFR1L MTHFD1 MTHFD1L MTIF2 MTOR MTPAP MTPN MTRES1 MTREX MTX1 MTX2 MTX3 MUL1 MVP MYBBP1A MYEF2 MYG1 MYH10 MYH11 MYH14 MYH9 MYL6 MYL9 MYLK MYO1C MYO1D MYO6 MYO7A MYOF MYRIP NACA NAE1 NAGK NAGLU NAMPT NANS NAP1L1 NAP1L4 NAPRT NARS2 NASP NAT10 NAXE NBAS NCAM1 NCAM2 NCBP1 NCBP3 NCCRP1 NCEH1 NCLN NCOR2 NCSTN NDFIP1 NDRG1 NDUFA10 NDUFA11 NDUFA12 NDUFA5 NDUFA6 NDUFA7 NDUFA8 NDUFA9 NDUFAF1 NDUFAF2 NDUFAF7 NDUFB1 NDUFB10 NDUFB3 NDUFB4 NDUFB6 NDUFB7 NDUFB8 NDUFB9 NDUFC2 NDUFS1 NDUFS2 NDUFS3 NDUFS4 NDUFS5 NDUFS6 NDUFS7 NDUFV1 NDUFV2 NDUFV3 NECTIN1 NEDD8-MDP1 NEK7 NEK9 NENF NEO1 NES NEXN NFIC NFIX NFS1 NHERF2 NHLRC2 NHSL3 NIBAN1 NIBAN2 NID1 NID2 NIPBL NIPSNAP2 NIT2 NME1 NME1-NME2 NMNAT1 NMNAT3 NNT NOG NOMO1 NONO NOS1AP NOTCH2 NPC1 NPEPPS NPM1 NR2C2 NRF1 NRP2 NSDHL NSFL1C NT5C NTHL1 NTM NTPCR NUBP1 NUBP2 NUCB1 NUCB2 NUCKS1 NUDC NUDCD2 NUDT14 NUDT16L1 NUDT21 NUDT4 NUDT5 NUMB NUP107 NUP133 NUP153 NUP155 NUP160 NUP188 NUP205 NUP210 NUP214 NUP35 NUP37 NUP43 NUP54 NUP58 NUP62 NUP88 NUP93 NUP98 NUTF2 NXF1 NXN OCIAD1 OCLN ODR4 OGDH OGDHL OLA1 OPCML OPLAH OS9 OSBPL8 OSGEP OSTF1 OTUB1 OTX2 OXA1L OXCT1 OXSR1 P2RX4 P3H3 P4HA2 PA2G4 PABPC4 PABPN1 PADI2 PAF1 PAFAH1B1 PAFAH1B2 PAFAH1B3 PAG1 PAICS PAIP1 PAK1IP1 PAK2 PAK4 PALLD PALM PALS1 PALS2 PARK7 PARP1 PARP4 PARVA PAWR PAXX PBXIP1 PC PCBD1 PCBP1 PCCA PCCB PCDH7 PCMT1 PCNA PCNP PCP4 PCSK6 PCYOX1 PCYOX1L PCYT1A PDAP1 PDCD10 PDCD4 PDCD6IP PDGFRB PDHA1 PDHB PDHX PDIA5 PDK1 PDK2 PDLIM3 PDLIM4 PDLIM5 PDLIM7 PDPR PDS5A PDS5B PDXK PDXP PDZD11 PDZD8 PEBP1 PECR PEF1 PEPD PES1 PEX11B PEX14 PFAS PFDN1 PFDN2 PFKFB2 PFKL PFKM PFKP PFN1 PFN2 PGAM1 PGAM5 PGD PGK1 PGLS PGM1 PGM2 PGM3 PGM5 PGRMC1 PHC2 PHF5A PHGDH PHPT1 PHYH PHYHD1 PHYHIPL PI4K2A PI4KA PICALM PIGK PIGS PIGT PIGU PIK3C2A PIN1 PIP PIP4K2C PIP4P1 PIP4P2 PIR PISD PITPNB PITRM1 PKM PKP2 PKP4 PLA2G15 PLAA PLAAT3 PLBD1 PLCD1 PLCH1 PLD1 PLD5 PLEC PLEKHA6 PLEKHA7 PLEKHG3 PLGRKT PLIN2 PLIN3 PLOD1 PLOD2 PLOD3 PLP1 PLPBP PLPP3 PLPP6 PLRG1 PLS3 PLXNA1 PLXNB2 PLXNB3 PLXND1 PMM2 PMPCA PMPCB PMVK PNPLA6 PNPLA8 PNPO PNPT1 PODN POFUT1 POFUT2 POGLUT1 POGLUT2 POGLUT3 POLDIP2 POLDIP3 POLR1B POLR1C POLR2A POLR2E POLR2G POMGNT2 PON2 POR PPA1 PPA2 PPAT PPCS PPIB PPIG PPIH PPIL1 PPL PPM1A PPM1B PPM1G PPME1 PPP1CA PPP1CB PPP1CC PPP1R10 PPP1R12C PPP1R7 PPP1R9A PPP1R9B PPP2CB PPP2R1A PPP2R5D PPP3CB PPP4R3A PPP5C PPT1 PRDM16 PRDX2 PRDX5 PRDX6 PREB PRELP PREP PRG4 PRKAR2A PRKCB PRKCD PRKCSH PRKDC PRMT5 PRNP PRODH PRPF19 PRPF3 PRPF31 PRPF38A PRPF38B PRPF4 PRPF40A PRPF40B PRPF6 PRPF8 PRPH PRPS1 PRPS2 PRSS33 PRXL2A PSAP PSAT1 PSIP1 PSMA6 PSMA7 PSMB6 PSMC5 PSMD3 PSMD5 PSMD9 PSME1 PSME2 PSMF1 PSPC1 PTBP1 PTCD3 PTDSS1 PTDSS2 PTGES2 PTGES3 PTGFRN PTGIS PTGR1 PTGR2 PTK2B PTK7 PTMA PTN PTP4A3 PTPA PTPMT1 PTPN11 PTPRA PTPRD PTPRF PTPRK PTPRM PUF60 PUM1 PXMP2 PYCR2 PYGB PYGL PYGM QDPR QKI QPCTL QPRT QRSL1 RAB10 RAB11FIP1 RAB11FIP5 RAB14 RAB18 RAB21 RAB2A RAB2B RAB30 RAB33A RAB33B RAB35 RAB38 RAB5A RAB5B RAB6B RAB8B RAB9A RABGGTA RABL3 RAC3 RAD21 RAD23A RAD23B RAE1 RAI14 RALA RALB RALY RAMAC RAN RANBP1 RANBP2 RANGAP1 RAP1A RAP1GDS1 RAP2A RAP2B RARS1 RARS2 RAVER1 RBBP5 RBBP9 RBM10 RBM12B RBM14 RBM15 RBM15B RBM17 RBM22 RBM25 RBM26 RBM27 RBM33 RBM39 RBM4 RBM42 RBM47 RBM5 RBM8A RBP1 RCC1 RCC1L RCN1 RCN2 RCOR3 RDH10 RDH11 RDH14 RDH5 REEP3 REEP6 RENBP RER1 RETREG2 REXO2 RFC1 RFC2 RFC3 RFC4 RFC5 RFLNB RFT1 RGR RHBDD1 RHOA RHOB RHOBTB3 RHOF RHOG RHOT1 RIC8A RIDA RING1 RIOX1 RLBP1 RMDN3 RNASE1 RNASEK RNF170 RNF5 RNH1 RNMT RNPEP ROMO1 RPA1 RPL13 RPL18 RPL21 RPL26 RPL27 RPL30 RPL31 RPL37A RPL4 RPL6 RPL7 RPLP2 RPRD2 RPS16 RPS8 RPTOR RRAGA RRAGC RRAS RRBP1 RRM2B RRP12 RSU1 RTCA RTCB RTN4 RTN4IP1 RUSF1 S100A1 S100A10 S100A11 S100A13 S100A6 S100A7 S100A9 SACM1L SAE1 SAMM50 SAR1B SARDH SARM1 SARNP SARS1 SARS2 SART1 SART3 SBDS SBF1 SBSPON SCAF4 SCAI SCAMP3 SCARB2 SCARF2 SCCPDH SCD5 SCFD1 SCLY SCO1 SCP2 SCPEP1 SCRIB SCRN1 SCRN2 SDCBP SDF4 SDHA SDHB SEC22B SEC31A SEC61A1 SEC61A2 SEC62 SEC63 SEH1L SEL1L SELENBP1 SELENOF SELENOW SEMA3B SEMA4B SEPHS1 SEPTIN10 SEPTIN11 SEPTIN2 SEPTIN5 SEPTIN7 SEPTIN8 SEPTIN9 SERINC1 SERPINA1 SERPINA3 SERPINB4 SERPINB6 SERPINB9 SERPINF1 SERPINH1 SET SETD3 SETMAR SEZ6L2 SF1 SF3A1 SF3A2 SF3A3 SF3B1 SF3B2 SF3B3 SF3B4 SF3B6 SFPQ SFRP1 SFRP5 SFSWAP SFT2D3 SFXN1 SFXN3 SGCB SGCD SGCE SGSH SGTA SH3BGRL SH3BGRL3 SH3GLB1 SH3GLB2 SHANK2 SHISA4 SHMT1 SHMT2 SHROOM2 SIAE SIDT2 SIGMAR1 SIN3A SIRPA SKP1 SLC12A2 SLC12A4 SLC12A7 SLC12A9 SLC16A1 SLC16A3 SLC16A8 SLC17A5 SLC18B1 SLC23A2 SLC25A1 SLC25A10 SLC25A11 SLC25A12 SLC25A22 SLC25A23 SLC25A3 SLC25A4 SLC26A11 SLC27A1 SLC27A2 SLC27A6 SLC29A1 SLC2A1 SLC2A13 SLC2A3 SLC30A1 SLC30A7 SLC35B2 SLC35E1 SLC35F6 SLC37A4 SLC38A10 SLC3A2 SLC44A3 SLC4A2 SLC4A4 SLC7A5 SLC7A8 SLIRP SLK SLMAP SMARCA1 SMARCA4 SMARCC2 SMARCD1 SMARCE1 SMC1A SMC3 SMCHD1 SMIM8 SMPD4 SMPDL3B SMS SMU1 SNAP23 SNAP29 SNRNP200 SNRNP40 SNRNP70 SNRPA SNRPA1 SNRPB2 SNRPC SNRPD1 SNRPD2 SNRPD3 SNTB1 SNTB2 SNU13 SNW1 SNX12 SNX25 SNX27 SNX30 SNX4 SNX8 SOD2 SOD3 SORBS1 SORBS2 SORBS3 SORCS2 SORL1 SOSTDC1 SPART SPATA20 SPCS2 SPCS3 SPG7 SPINT1 SPINT2 SPNS2 SPON2 SPPL2B SPR SPTAN1 SPTBN2 SPTLC2 SQOR SQSTM1 SRC SRCIN1 SRI SRM SRP14 SRP19 SRP54 SRP68 SRP72 SRP9 SRPRA SRPRB SRR SRRM1 SRRM2 SRRT SRSF1 SRSF10 SRSF3 SRSF4 SRSF5 SRSF7 SRSF9 SSB SSPN SSR1 SSR4 SSRP1 ST13 ST3GAL4 STAG2 STAT3 STBD1 STIM1 STIP1 STK11IP STK26 STMN1 STOM STRA6 STRAP STRBP STRN STS STT3A STT3B STX4 STX8 STXBP1 STXBP2 STXBP3 SUCLG1 SUCLG2 SUDS3 SUGP2 SUGT1 SULF1 SULT1A1 SUMF2 SUN1 SUPT16H SUPT4H1 SUPT5H SUPT6H SURF4 SV2A SYMPK SYNE2 SYNGR1 SYNGR3 SYNJ2BP-COX16 SYNM SYNPO SYP SYPL1 SYT17 SYVN1 TACC1 TACO1 TAGLN TAGLN2 TAGLN3 TALDO1 TAP1 TAP2 TAPT1 TARDBP TARS1 TARS2 TAX1BP3 TBC1D9B TBCA TBCB TBCD TBL1XR1 TBL2 TCEAL3 TCERG1 TCIRG1 TCOF1 TCP1 TECR TERF2IP TES TEX264 TFAM TFG TFIP11 TFPI2 TFRC TGFB1I1 TGFB2 TGOLN2 THBS1 THOC1 THOC2 THOP1 THRAP3 THY1 TIAL1 TIMM44 TIMP3 TIPRL TJP1 TKFC TKT TLCD3A TLCD4 TLN1 TLN2 TM9SF2 TM9SF3 TM9SF4 TMCC2 TMED1 TMED10 TMED2 TMED3 TMED4 TMED5 TMED7 TMED9 TMEM106B TMEM109 TMEM11 TMEM120A TMEM123 TMEM160 TMEM161A TMEM175 TMEM192 TMEM205 TMEM214 TMEM245 TMEM254 TMEM268 TMEM33 TMEM38A TMEM38B TMEM43 TMEM50A TMEM63B TMEM65 TMEM68 TMEM87A TMEM9B TMLHE TMOD1 TMPO TMPRSS5 TMT1B TMX1 TMX2 TMX3 TNFRSF14 TOLLIP TOMM40 TOP1 TOP2B TOR1AIP1 TOX4 TP53BP1 TP53BP2 TP53I3 TP53RK TPD52L1 TPD52L2 TPI1 TPM1 TPM2 TPM4 TPP1 TPP2 TPR TPRN TRA2A TRA2B TRAM1 TRAP1 TRAPPC1 TRAPPC8 TREX1 TRIM28 TRIOBP TRIQK TRMT10C TSC22D4 TSFM TSN TSPAN14 TSPAN3 TSPAN6 TSPAN8 TTC7A TTC7B TTLL12 TTR TTYH2 TTYH3 TUBA1A TUBA4A TUBB TUBB4A TUBB4B TUBB6 TUFM TUSC3 TWF1 TWF2 TXNDC12 TXNDC17 TXNL1 TXNL4A TYR U2AF2 U2SURP UAP1L1 UBA1 UBA2 UBA3 UBA6 UBAC2 UBE2K UBE2L3 UBE2M UBE2N UBE2V2 UBE2Z UBE4A UBR5 UBXN1 UBXN4 UBXN6 UCHL1 UFC1 UFL1 UFSP2 UGDH UGGT1 UGP2 UNC13D UNC45A UQCC1 UQCR10 UQCRB UQCRC1 UQCRC2 UQCRFS1 UQCRQ UROD USE1 USO1 USP14 USP39 USP5 USP7 USP9X UTRN VAC14 VAMP3 VAPA VAPB VASN VASP VAT1L VBP1 VCAN VCL VDAC1 VEZF1 VIRMA VKORC1L1 VMA12 VPS13C VPS26B VPS4A VTA1 VTI1B VWA5A VWA8 WARS1 WASHC4 WASHC5 WASL WBP11 WDFY1 WDR1 WDR24 WDR26 WDR33 WDR5 WDR59 WDR77 WDR82 WFS1 WNT2B WRNIP1 WTAP WWOX XAB2 XPNPEP1 XPO7 XRCC5 XRCC6 XRN2 YARS1 YBX3 YES1 YIF1B YKT6 YLPM1 YTHDC1 YWHAB YWHAE YWHAG YWHAH YWHAQ YWHAZ ZC3H11A ZC3H14 ZC3HC1 ZCCHC3 ZCCHC8 ZDHHC5 ZFPL1 ZFR ZFYVE16 ZHX2 ZMYM2 ZMYND8 ZNF185 ZNF207 ZNF24 ZNF326 ZNF362 ZW10 ZYX

Column: mmc3.xlsx-RPE_biological_process-Unnamed_200
Genes (117): ABHD16A ABI2 ACOT7 ALDH1A1 ALKBH5 AP2M1 ATP1B1 ATP5PB ATP6V1G1 CA2 CAB39 CAV1 CAVIN1 CBX3 CCT2 CDC50A CEBPB CLU COL18A1 COL1A2 COL4A1 CPNE1 CPSF2 CSTB CYP27A1 DAD1 DBN1 DCTN1 DDX5 DLD EIF4A2 EMP3 EPHB2 F11R FABP5 GAP43 GFRA2 GJA1 GNAQ HECW1 HNRNPK HTRA1 ILK KPNB1 KRT19 LGALS3 LONP1 LRRN1 MAPK3 MBOAT7 MFAP2 MMP14 MSN MT-ND1 MYO7A NANS NCSTN NIPBL NOG NOS1AP NPC1 NPM1 NUCKS1 NUP155 NUP214 OXCT1 P2RX4 PABPN1 PARVA PCBP1 PDCD4 PDXP PI4KA PLXNB2 POGLUT1 POGLUT2 PPP2R1A PRKCB PSMA6 PSMC5 PSME2 PTBP1 PTPN11 PYGL RANBP2 RBM15B RBM25 RTN4 S100A11 S100A7 SEMA3B SEMA4B SERPINA3 SF3B3 SFPQ SHMT1 SIN3A SLC2A3 SNAP23 SNRPD3 SRC SUN1 TBCD TGFB1I1 TGFB2 THBS1 TRAPPC1 TRIM28 TUBB4A UAP1L1 UROD WDR1 XRCC5 XRN2 YBX3 YKT6 YWHAZ

Column: mmc3.xlsx-RPE_biological_process-Unnamed_201
Genes (116): ABCA7 ABCD1 ADSS2 AGL AGRN AKAP8L AKR1B1 ALDOC ANK3 AP2M1 APEH APP APRT ASPSCR1 ATP6V1D BDH2 C1orf35 CCN2 CCT2 CDC73 CDK11B CELSR2 CEND1 CFL1 CLIC4 CLU CNP COX7A2 CRB2 CSTB CSTF1 CTNNBL1 CUL1 DBNL DCPS DDAH1 DDR2 DDX17 DDX3X DLD DPYSL3 EEF2 EPB41L3 EXOSC4 FERMT2 FLRT3 GAPDH GJA1 HAAO HARS2 HPRT1 IPO9 KRAS KRT1 KRT17 LDHB LIPG LMAN1 LMOD1 MAN2A1 MAP1B MAPK1 MDK MFN2 MSN MT-ND4 MTOR MYH9 MYLK NDUFB8 NME1 NOG NUDT21 NUP160 PAFAH1B1 PDLIM7 PDXK PICALM PODN PPP1R10 PPP1R9A PPP2R1A PPT1 PSMB6 PSMC5 PSME1 RBM15 RPA1 RPL4 RTCB RTN4 S100A9 SDCBP SF3B3 SFPQ SHMT2 SPTBN2 SRCIN1 STT3B SYNE2 SYNPO TALDO1 TARDBP TECR TGFB2 TNFRSF14 TRAPPC1 TRIM28 TTR UNC13D VASP VPS13C XRN2 YWHAE YWHAG YWHAZ

Column: mmc3.xlsx-RPE_biological_process-Unnamed_202
Genes (117): ABCA2 ACBD5 ACO1 ACSL4 ADAM10 ADNP AGRN AKAP8L ALDH1A1 ANXA1 ANXA2 ASPH BAIAP2 BAX BIN1 BST2 CA2 CAB39 CAPN2 CAT CAVIN1 CCAR2 CCN2 CCT2 CKAP5 CKB COL11A1 COL1A2 COX5B CREB1 CRK CSPG4 CSRP1 CST3 CSTB CTNNB1 CTNNBL1 CUL3 DAB2IP DAG1 DHX9 DSP DSTN EEF2 EGFR ELAVL1 EXOSC8 F11R FABP5 FERMT2 FLRT3 FTL GFUS GNAQ HNRNPA0 HNRNPU IMPDH2 IQGAP2 IWS1 KRT16 KRT19 MANBA MFN2 MOGS MTAP MTDH MYH10 MYLK NCSTN NUP160 NXN OPCML PAF1 PARP1 PAWR PDCD6IP PDGFRB PDXP PGAM1 PHF5A PLAA PLXNB2 POLR2G PPIH PPP3CB PRKCD PTK7 PTPMT1 PYGB RAB5A RPA1 RPS16 RPTOR S100A10 SCRIB SGTA SIN3A SLC25A1 SLC30A1 SNRNP40 SNRPD3 STAG2 STBD1 SUPT5H SYP TECR THOC2 THY1 TM9SF4 TOLLIP TPM1 TPR TRAPPC1 UFC1 USP14 VAC14 VCL

Column: mmc3.xlsx-RPE_biological_process-Unnamed_203
Genes (112): ABCE1 ACTN4 AGL AKR1B1 ALDH1A3 APEH APPL1 ATP2B1 ATP6AP2 ATP6V1D BCAS2 BCKDK BIN1 CAMK2A CAT CAV1 CCNA2 CCT2 CCT3 CDC37 CDC73 CDH3 CFL2 CLTA CNTNAP1 COX5B CPNE1 CRKL CTNNB1 CTSC CTSZ DBNL DHX9 DUT EEF2 EIF5 ELOB EPHB3 F11R FASN FBLN5 FMNL2 GATAD2B GLS GNAS GNPDA2 GPC1 GPM6A HINT1 HNRNPD HNRNPH3 HNRNPL HPRT1 HSPB1 IGSF8 INPP5K KDM1A KRT2 KRT7 LCMT1 LYZ MAOB MAPK1 MIF MLYCD MYEF2 MYO1C NAPRT NDUFC2 NES NOS1AP NRP2 NSDHL NUDT21 NUP58 PABPN1 PARP1 PCNA PDGFRB PGM1 PLAA PLXNA1 PLXNB3 PLXND1 PSMF1 PTK2B RBM4 RHBDD1 RHOBTB3 RPL7 RTN4IP1 SBDS SERPINH1 SLC35F6 SLC3A2 SNAP29 SNRNP70 SYNE2 TBCB TGFB2 THBS1 THY1 TMEM106B TOLLIP TP53I3 TRIM28 U2AF2 UBXN6 WDR5 YWHAZ ZMYND8 ZYX

Column: mmc3.xlsx-RPE_biological_process-Unnamed_204
Genes (114): ACSF2 ADAM10 ADAR ADD1 AKAP8L ANK3 ANXA2 APEX1 ATP6AP2 BCAS2 BSG BUB3 C3 CAV1 CCAR1 CCAR2 CD47 CDC5L COL5A1 CPNE1 CST3 CSTF1 CYBRD1 CYP2U1 DAB2IP DBN1 DBNL DCN DDX3X DHX9 DNM1L EGFR ELOB FABP5 FAF2 FASN FBLN5 FLNA FLRT3 FOLR1 FUCA2 GNAQ GNAS GPC1 GRWD1 HACD3 HAGH HDAC1 HDAC2 HINT1 HIP1 HNRNPA2B1 HNRNPLL HNRNPM HSPB1 ILK JAM3 KPNB1 KRT8 LGALS3 LPCAT1 LTA4H LZTFL1 MAPK3 MCCC2 MIF MLYCD MTHFD1 MTOR MVP NAMPT NCSTN NDUFA7 NES NPM1 NUP58 P2RX4 PCNA PGRMC1 PHGDH PLPP6 PPM1A PPME1 PPT1 PRKDC PTK7 PTN PTPRA PTPRF PTPRK RAB10 RAP2B RPS16 S100A9 SART1 SEC61A1 SF3A2 SLC25A1 SOSTDC1 SRSF7 STT3A STT3B TARDBP TGFB1I1 TGFB2 TMED10 TOLLIP TPM1 TRAPPC1 UBAC2 UCHL1 UFL1 WASL WDR1

Column: mmc3.xlsx-RPE_biological_process-Unnamed_205
Genes (114): AARS1 AARS2 ALDH1A1 ALG12 ANXA2 AP2M1 APEH APP APPL1 ATP1B2 ATP6AP1 BAX BDH1 BUB3 CACYBP CAPN2 CAST CAT CCAR2 CCN2 CCT2 CCT8 CDC50A CDC5L CEBPB CFL1 CLU CNN3 COTL1 CPNE1 CRB2 CRK CSTF2 CTSH CUL3 DCN DDB1 DDX5 DKC1 DSC1 EEF2 EIF4A2 EMILIN1 EPHB3 FASN FBN1 FHL1 FN1 GJA1 GNAI1 GSS GSTP1 HDAC2 HECW1 HK1 HNRNPD INSR KDM1A KRT8 MACF1 MAD2L1 MAGI2 MAP4 MAPK1 MAPK3 MLYCD MSN MYO1C NDUFAF1 NDUFS5 NEXN NME1-NME2 NOG PAF1 PAFAH1B1 PAK2 PDHB PFN1 PHGDH PICALM PKM POLDIP3 PPA2 PPP1CA PRNP PRPF6 PTK2B PTK7 PTN RAB38 RALA RAP2B RFC2 RPA1 RTN4 S100A10 S100A9 SAR1B SCARB2 SCPEP1 SLC2A3 SNAP23 SSRP1 SUPT16H SUPT4H1 TGFB2 TOP2B TP53BP1 TRIM28 TWF1 UQCRQ WNT2B YWHAE ZMYND8

Column: mmc3.xlsx-RPE_biological_process-Unnamed_206
Genes (120): ACTN4 ADAM10 AHCY AMFR ANXA3 ASPH ATP5PB BAX CAB39 CAV1 CCN2 CEBPB CFL1 CLIC4 CLU COL11A1 COL18A1 CPSF6 CRK CSTF2 CTNNB1 CUL1 DDX23 DDX5 DLD DUSP3 EFEMP1 EPS8L2 EXOSC4 FABP5 FLNA FLNB FN1 FOXK1 FSCN1 FUCA2 GAPDH GFAP GMPPB GNAQ GPD2 GPI GSK3A GSPT1 HDAC2 HNRNPL HPRT1 HSP90AA1 HSPA4 IGFBP7 ILK IMPDH2 KPNB1 KRT1 KRT16 LCMT1 MAD2L1 MAPK3 MLYCD MMP14 MTHFD1 MYH9 MYLK MYRIP NAMPT NASP NEXN NME1-NME2 NPEPPS NRP2 NUCB1 NUMB NUP210 NUP54 P2RX4 PDGFRB PDHB PEF1 PGK1 PGRMC1 PKM PLAA PLXNA1 PLXNB2 PMVK PRDX1 PRKCD PRKDC PSMD3 PTGIS PTGR1 PTK2B RAP2B RPL21 RPS8 SEC63 SF3A3 SIRPA SLC25A4 SLC2A3 SMARCA1 SPINT1 SRC SSR1 SYMPK TAP1 TCIRG1 TGFB2 TMEM38A TNFRSF14 TOLLIP TPR TRAPPC1 TRIOBP TTC7B TTR TYR UCHL1 UFL1 VAMP3

Column: mmc3.xlsx-RPE_biological_process-Unnamed_207
Genes (120): AGAP3 ALCAM ALDOC ANGPTL4 ANXA6 AP2A2 APP ARID1B ATP6AP1 ATP6V0A1 BST2 CAMK2A CAP2 CAPN2 CCT2 CD9 CDC42EP4 CDK5RAP3 CFL1 CHCHD2 CLIC4 CNN2 COL18A1 COL5A1 CPNE1 CSTB DAD1 DCLK2 DDR2 DES DHX9 DLD EEF2 EIF4A3 EPHB2 EXOSC6 FLNA FOXK1 G6PD GAP43 GBP1 GDI1 GPD2 GPX1 GPX4 GTF3C3 HDHD5 HNRNPD HNRNPU HSP90AB1 IDH1 IDH3G IGF1R ILK IMPDH2 ITIH5 KDM1A KRT17 LAMA5 MAP1B MARCKS ME1 MRPS9 MSN MYH10 NAMPT NCOR2 NCSTN NDUFA8 NPM1 NRP2 NSDHL PABPN1 PAK2 PALLD PDXK PEBP1 PFAS PIK3C2A PIN1 PKM PLEKHA7 PLXNB3 PPL PPP5C PRKCD PRPF19 PTK2B PTP4A3 PTPRM PYGL RAD23B RALA RBM10 RBM25 RFC1 RTN4 SDCBP SEH1L SERPINB4 SF3A2 SF3A3 SLC27A6 SLC2A3 SMC1A SRI SRSF3 STBD1 STMN1 TBCA TECR TFIP11 THOC2 UBXN6 USP39 USP9X VPS4A WFS1 YWHAG YWHAQ

Column: mmc3.xlsx-RPE_biological_process-Unnamed_208
Genes (119): ABCD1 ABCD3 ABR AGA AGK AGPAT4 AKAP12 ANXA1 AP2A2 ASRGL1 ATP1B1 ATP6AP1 ATP6V1D BAX CAD CAMK2A CAMK2B CAPN2 CAT CAV1 CD9 CLU CNP CNTN1 COL1A2 CPSF6 CRKL CSTB CSTF1 CTNNB1 CTSC CYP1B1 DAG1 DBN1 DCN DCPS DDB1 EPHB2 EPS8L2 ERO1A FLNA FOLR1 GDI1 GDPD5 GMPPB GNAS GNL3 GTF3C4 HNRNPD HSP90AA1 HSPB1 HSPG2 IGF2BP3 ILF3 IMPDH2 IQGAP1 ISYNA1 KRT2 KRT77 LGALS3 LMAN1 MANBA MAPK3 MAPRE3 MBD3 MIF MMP14 MTOR MYLK NCAM2 NIBAN2 NME1 NUP54 OGDHL PAFAH1B1 PARK7 PFAS PI4KA PLAA PLEKHA7 PLOD3 PMPCA POGLUT1 PPP1CA PPP2R1A PSMA6 PTPRK RAD21 RAMAC RANBP2 RAP2B RFC4 RPLP2 RPTOR SART3 SCRIB SHANK2 SMARCA1 SRC SRSF3 SRSF4 STIP1 STX8 SUN1 SUPT4H1 SYMPK SYNGR1 TAPT1 TECR TGFB2 THBS1 TOLLIP TRAPPC1 TXNL4A UNC13D VAMP3 VCL WARS1 WDR1

Column: mmc3.xlsx-RPE_biological_process-Unnamed_209
Genes (119): ABCB6 ABI2 ACSF2 ACSL4 ACTN1 ADAM10 ADSS1 AGK AGL ANXA2 AP2A2 ARHGDIA BIN1 C3 CACNA2D1 CAMK2D CAV1 CFL1 CLTB COL4A1 CPNE1 CRB2 CRK CST3 CSTF3 CTSC CUL1 CXADR DAAM2 DDX39B DDX5 DNM1L DPYSL2 DSC1 EEF2 EMP3 EPB41L3 EPS15 FKBP1A GNAS GOT1 GSTO1 HDAC1 HINT1 HMGCL HSD17B14 HSP90AA1 HSP90AB1 HSPB1 HSPG2 IGF2R ILK IQGAP1 JUP KHSRP KIF2A KIRREL1 MACF1 MAD2L1 MAP1B MAPK1 MATN2 MDK MIF MTHFD1 MYH14 MYO1C NDUFS3 NME1-NME2 NRP2 NUP133 OXCT1 PAK2 PC PDGFRB PFN2 PGRMC1 PKM PLA2G15 PLXNB2 PLXNB3 PNPO PPP1R9B PPP2R1A PRKDC PRPF3 PRPF4 PSMD3 PSMF1 PTPN11 PTPRK PYGB RPS16 RTN4 S100A7 SCARB2 SCD5 SCRIB SEMA4B SET SF3B4 SHMT2 SLC2A1 SLC2A3 SRSF4 SRSF9 STT3B SUCLG2 SYNGR1 TPM2 TRIOBP TUBA1A UBE2L3 UGGT1 VCL XRCC5 YBX3 YWHAG YWHAH

Column: mmc3.xlsx-RPE_biological_process-Unnamed_210
Genes (119): ABCD1 ACSL4 ACSS1 ALDOA ANK2 ANXA1 ANXA5 ARFGAP1 ATP6AP1 ATP6V0A1 CAB39 CELSR2 CNTN1 COL4A1 CRB2 CRKL CSPG4 CSTF3 CTSZ CUL1 DCLK1 DUSP3 DYNLL1 EIF2B1 EIF3B EPHB2 FARP1 FHL2 FLRT3 GLUL GNAS GNL3 GSS H1-0 HACD3 HACL2 HK1 HNRNPD HNRNPR HPRT1 HSD17B12 HSD17B2 HSP90AA1 HSP90AB1 IK IMPDH2 IPO5 KDM1A KIRREL1 KRT2 KRT8 LTA4H LYZ MACROH2A2 MAN2A1 MAP1B MARK2 MAVS MTA1 MTDH MTHFD1 MTOR MTREX NCSTN NDUFS4 NONO NUDT5 NUP107 NUP205 PACSIN1 PAFAH1B1 PALM PAWR PDHX PDS5A PIAS1 PLOD3 POLR2G PPME1 PPP3CB PRDM16 PRKCD PRPF19 PRPF4 PTK2B PTN PTPN11 PTPRF PYGL RALA RAP2B RHOBTB3 S100A6 SAE1 SART1 SCD5 SDHB SGCD SHMT1 SLK SNAP29 SORBS3 SSB SYNGR1 SYNGR3 SYNPO TFRC TGFB2 TOLLIP TPM1 TRA2B TRIM28 TRIOBP TUBB TWF1 UNC13D VDAC1 YWHAE YWHAH

Column: mmc3.xlsx-RPE_biological_process-Unnamed_211
Genes (118): ABCE1 ABHD14B ACSS1 AHCY ALDOC ANP32A AP2A1 AP2A2 APEH ATP6V1D ATP6V1H BGN CAMK2A CAV1 CCAR1 CDC37 CDC50A CDC5L CLU CPNE1 CPT1A CPZ CREB1 CRK CRKL CSPG4 CYC1 DAD1 DDR2 DEK DHCR24 DNM1L DPYSL3 DVL3 DYNC1LI2 EGFR EPPK1 FAF2 FLNA FSCN1 G6PD GPC1 GPI GRWD1 GSS GSTP1 GYG1 HARS2 HDAC1 HMGA1 HNRNPA0 HNRNPR HNRNPU HSP90AA1 INPP5K ITGA3 JAM2 JAM3 KPNB1 KRT7 LSS LTBP3 MACF1 MACROH2A2 MAOB MAP1B MAP2K2 MAPK1 MIF MMP14 MSN MYO7A NCAM1 NCBP1 NUP155 NUP93 PAF1 PCNA PEF1 PFAS PGRMC1 PHGDH PKM PLD1 PMPCB PRKCB PRKDC PSMC5 PSMF1 PTN PTPN11 PTPRD PTPRF RAB10 RAB35 RALB RAP2A RHOB ROMO1 RPL31 SART3 SDCBP SF3B6 SHANK2 SLC3A2 SPTBN2 SSRP1 SUPT6H TCOF1 TGFB1I1 THOC1 TTC7A TUBA4A TUBB TWF1 UBE2L3 VCL WARS1

Column: mmc3.xlsx-RPE_biological_process-Unnamed_212
Genes (124): AARS1 ABCA2 ACTN1 ACTN4 ADAM10 AHCY ANGPTL4 ANXA3 ANXA6 AP2A2 APEX1 APP BAIAP2 BIN1 CAMK2D CD9 CDC42EP4 CDC5L COTL1 CPNE1 CRK CSPG4 CTBP1 CTSH CYC1 DCN DDX23 DDX3X DLAT DPYSL3 DSP DVL3 EPB41L3 EPHB2 FABP5 FHL2 FKBP4 FLRT3 FXR1 GFM1 GPM6A GPX1 GSK3A GSTP1 GYG1 HIP1 HMGCL HNRNPK HSD17B4 HSP90AB1 HYDIN IARS2 IDH1 IDH3G IGFBP5 IK ILK IMPDH2 INSR ITM2C KRR1 LAMC1 MAGI2 MAPK1 MAPK3 MDK MGLL MIF MOGS MSN MYH14 MYOF NAMPT NCBP1 NIBAN2 NPM1 NRP2 NSFL1C OSTF1 P2RX4 PACSIN1 PAFAH1B2 PCYOX1 PDHX PDLIM5 PDS5B PDXP PIK3C2A PLPP3 PLXND1 POGLUT3 PPP1R9A PTGIS PTK2B PTPRK RAB5A RANBP1 RAP2B RING1 RPA1 RPS16 RTN4 SEH1L SIN3A SNAP23 SNAP29 SNRNP200 SRC SUMF2 SYNGR1 TGFB2 TIMP3 TJP1 TMEM106B TPRN TTR TUBB TWF1 UQCRQ VAC14 VASP WDR77 XRCC5 YWHAG

Column: mmc3.xlsx-RPE_biological_process-Unnamed_213
Genes (126): ABCA2 ABCD1 ACAD9 ALDH5A1 ALDOA ANGPTL4 ANK3 ANXA2 AP2A2 AP2M1 ASPH ASS1 ATP2B1 ATP6V1D BASP1 BRD4 CAMK2A CAMK2D CAT CDK5RAP3 CNN2 CNP COL1A2 CPT1A CREB1 CRKL CROCC CTR9 CYC1 DAAM1 DCN DDR2 DHX16 DPYSL3 DSTN DUSP3 EGFR ELOB EMILIN1 ENO2 EPHB2 FKBP1A FKBP4 FUBP3 GMFB GPX1 GYG1 HDAC1 HNRNPK HPRT1 HSP90AA1 IDH3G IGF1R ILK ITGA6 KRT1 LTA4H LYZ MAPK1 MARCKS MARK2 MFAP2 MIF MSN MTA1 MYH10 MYH9 NASP NIPBL NME1-NME2 NRP2 NUMB OSTF1 PACSIN1 PADI2 PAFAH1B1 PARK7 PDCD6IP PKM PLXND1 PMVK PPP2R1A PPT1 PRDX6 PSMF1 PTGFRN QDPR RAP1GDS1 RAP2A RAP2B RPL30 RPTOR RTN4 S100A7 SCAF4 SCAI SCD5 SEMA3B SF3B2 SHANK2 SHMT1 SLC25A12 SOSTDC1 SPR SPTAN1 SRSF9 STBD1 SUPT4H1 TARDBP TCIRG1 TCP1 TFRC TIMP3 TMOD1 TNFRSF14 TOP2B TRAM1 TUBA1A TUBB4B TWF2 TXNL1 UBE2M USP9X XPO7 YKT6 YWHAB

Column: mmc3.xlsx-RPE_biological_process-Unnamed_214
Genes (116): ABCD1 ABR ACSL4 ACSS1 ADK AGA ALDH6A1 ALDOA ALDOC ANXA1 ANXA7 APEX1 ARHGDIA ARID1A BAX BST2 C3 CAT CAV1 CCT2 CCT6A CD151 CD47 CEBPB CRB2 CTNNB1 CTSH DAB2IP DHX16 EIF4G2 ELOB ERO1A FAF2 FN1 FOLR1 FSCN1 GAPDH GJA1 GSPT1 GSTM2 GSTP1 HCFC1 HPRT1 HSP90AA1 HSPG2 IMPDH2 INSR ITGA3 ITGA6 KIAA1217 KRT9 LAMB2 LGALS3 LLGL1 MAPK1 MAPK3 MRPS9 MTOR MTREX MYH10 NDUFS3 NOG NPC1 NSFL1C NUP107 NUP210 OSTF1 P4HA2 PAFAH1B1 PDHA1 PDLIM5 PDXP PIK3C2A PIP4K2C PKM PLA2G15 PLD1 PLXNA1 PLXND1 PNPO POR PPP1R10 PPP1R9B PRDX2 PRDX6 PTPN11 PTPRK PYGL RAVER1 RHOF SCRIB SEMA3B SF1 SHANK2 SHMT1 SIN3A SLK SNRPA SRC STMN1 STXBP1 SUDS3 SUPT6H SYNGR1 TARS2 TFIP11 THRAP3 TKT TOLLIP TPRN TUBB TUBB4B UBE2L3 USP39 WDR5 ZMYND8

Column: mmc3.xlsx-RPE_biological_process-Unnamed_215
Genes (128): ABCA2 ACTN1 ACTN4 ANXA11 AP2A2 ARID1B ARL2 ATIC ATP6V1D BANF1 C3 C4A CCT5 CD47 CD9 CELF1 CLIC4 CLU CMAS COL18A1 COTL1 CREB1 CRK CTR9 CTSH CYC1 DCTN1 DDX5 EPHB2 ERH EXOSC6 FLNA FUCA2 FXR1 G6PD GPI GTF3C3 GYG1 HNRNPU HSD17B4 HSP90AA1 HSPB1 IGF2BP3 IMPDH2 INPP5K IPO7 IQSEC1 IWS1 KIRREL1 LAMB2 MACROH2A1 MANBA MAOA MAPK3 MARK2 MBD3 MYH11 MYH9 MYO1D NDUFB6 NIBAN2 NPEPPS NUBP1 NUP155 NUP35 NXN PABPN1 PACSIN1 PADI2 PAF1 PAFAH1B1 PAFAH1B3 PARK7 PCNA PDLIM5 PDXK PDXP PIP4K2C PKM PKP2 PLA2G15 PLAA PLD1 PLOD3 PLPP3 PPL PPP1CA PPP3CB PRDX6 PRKDC PRMT5 PSIP1 PSMB6 PSMD3 PSMF1 PTK2B RAC3 RHOB S100A7 SDCBP SEH1L SEMA4B SERINC1 SERPINF1 SF1 SF3A2 SF3B6 SLC27A2 SNRPC SRC SRCIN1 SRSF4 STXBP1 SUPT6H TALDO1 TCOF1 TGFB2 TPR TRAPPC1 TRIOBP TUBB3 TUBB4B VCL VPS4A WARS1 YWHAE YWHAG YWHAH

Column: mmc3.xlsx-RPE_biological_process-Unnamed_216
Genes (124): ABCA2 ABCC1 ABI2 ALCAM ALDOC ANK3 ANXA2 ANXA6 AP2A2 ASS1 ATP1B1 ATP6V0A1 ATP6V1C2 ATP6V1G1 BAX BRD4 CAMSAP3 CCAR2 CCDC47 CLIC1 CLU CNTN1 COL4A1 CRKL CRMP1 CSRP1 CTSC CUL3 DCAF1 DDAH1 DHX9 ECHDC1 EEF2 EGFR EIF4H EPHB2 FBN1 FLRT3 FOLR1 FXR1 GLG1 GMPR2 GPX1 GSK3A GSS GSTM2 HARS2 HNRNPUL1 HSPB1 IDH3B IMPDH2 KRAS KRT77 LGALS3 LLGL1 LSM14A MACROH2A1 MAPK1 MAPRE3 MBP MDK MFRP NAE1 NAP1L4 NOG OSTF1 PADI2 PAF1 PARP1 PDHX PDLIM5 PGM5 PIAS1 PLD1 PLOD3 PLPP3 PPP2R1A PPP3CB PRDX1 PRDX6 PRKCB PRMT5 PRPF31 PSIP1 PSMF1 PTK2B PTK7 PTPN11 PYGB PYGL RAB33A RLBP1 RPTOR SBDS SEMA3B SF3A2 SHMT1 SIN3A SIRPA SLC25A12 SLK SRC SRP14 SRRT SYNGR1 TBCD TCERG1 TGFB2 THBS1 THOC2 TNFRSF14 TOP2B TUBB UBA1 UBE2L3 UBE2Z UBR5 UBXN6 UCHL1 UGGT1 USP9X VAMP3 XRCC5 YWHAZ

Column: mmc3.xlsx-RPE_biological_process-Unnamed_217
Genes (124): ABCE1 ACTL6A ADD3 ALDH3A2 ALDOC ANXA1 ANXA2 APP ATP1B1 ATP6AP2 ATP6V1D CACNA2D1 CACYBP CAMK2B CAV1 CAVIN1 CCAR2 CD46 CDC37 CDC73 CDK5RAP3 CSRP1 CST3 CTSH CTSZ DAB2IP DPYSL3 DSC1 EEF2 ENO2 EPB41L3 EPHB2 EPHB3 ERBIN FLNA GALK1 GALNT1 GDI1 GLS GLUL GYG1 HAAO HNRNPA3 HNRNPC HNRNPK HNRNPUL1 HSP90AA1 HVCN1 IMPA1 INPP5K IQGAP1 JUP KDM1A KRT7 LAMA2 LRPPRC LTA4H MAN2A1 MAPK3 MOG MTOR MYH11 MYO7A NAXE NFIC NIPBL NONO NPC1 NUMB P2RX4 PACSIN1 PADI2 PAFAH1B1 PARK7 PDHX PFKP PFN1 PLD1 PPCS PPM1A PPP1R7 PPP2R1A PRPF3 PSMD3 PTGIS PTN PTPMT1 RAB10 RAD23B RALB RBP1 RFC1 RFC5 RPL6 RPL7 RPS8 SCAI SERPINF1 SHMT2 SIRPA SLC16A8 SLC2A3 SNAP23 SNX4 SPR SRCIN1 SRSF1 SYMPK SYNGR1 TBCD TM9SF4 TMED10 TRA2A TUBA4A TUBB4B UGDH UNC13D USP39 WDR1 WDR77 WFS1 YWHAE YWHAG YWHAZ
